Paper: PMC9243341 (part 1 of 2)
Source: Rummagene, which extracts columns of genes from supplementary tables. Genes are given as human symbols even where the study used another organism, and not in the table's order.

Column: mmc2.xlsx-obstructive_signatures-allCelltype
Caption: Table S2Obstructive signatures
Genes (77): ANAPC16 ATP5MK CHMP3 CRISP2 DCUN1D1 EEF1A1 EIF1 EIF4A1 FAAP20 FNIP1 FTH1 FTL GNG5 H3-3B IER3IP1 KRTCAP2 LELP1 LSM8 MATR3 MCRIP1 MRPL57 MRPS21 MTIF3 MYDGF NDUFA3 NDUFB1 NDUFB3 NDUFB8 NRDC NSA2 PET100 PNRC2 PSMA2 PTGDS RPL10 RPL11 RPL12 RPL13 RPL13A RPL15 RPL17 RPL18A RPL19 RPL21 RPL28 RPL3 RPL8 RPLP1 RPLP2 RPS12 RPS14 RPS17 RPS18 RPS19 RPS2 RPS27A RPS3 RPS3A RPS5 RPS6 RPS7 RPS8 RPS9 RSRP1 SARAF SF3B6 SMCP SNU13 SRSF10 STMP1 TMBIM4 TNP1 TSACC TTC14 U2AF1 UQCR11 ZBED11

Column: mmc2.xlsx-obstructive_signatures-SPG_specific
Caption: Table S2Obstructive signatures
Genes (82): AK6 ATP5F1A BBOF1 BORCS8 BRD7 C5orf58 CASP8AP2 CCDC191 CCT2 CDK11B CEBPZOS CENPW CEP162 CEP295 CEP83 CFAP221 CFAP53 CNBD2 CRAMP1 DCTN5 DRC3 ERVK3-1 FAM234A GSG1 HAPSTR1 HMGA1 HMGB1 HNRNPA2B1 HNRNPDL ICE1 ICE2 KANK1 KIZ KMT5B KRABD1 LINS1 LRRIQ1 MCM8 MISFA MTERF3 MTERF4 NCBP3 NDUFA7 NR2C2 NSMCE3 NUP58 OTULIN PAN3 PCNX4 PDIA3 PIGBOS1 PPP4R3A PPP6R1 PRELID3B PRMT9 PSMA6 PTPN20 PUM3 PYM1 RAC1 REC114 RSKR RUBCN SAP25 SDHAF3 SLC12A6 SLC71A1 SLF1 SOCS7 SPPL2B SRPRA SRRM2 TMEM120A TOMM5 UTP4 VCX3A WASHC1 XRRA1 ZNF264 ZNF518A ZNG1E ZPR1

Column: mmc1.xlsx-Undiff_sgonia-Gene
Caption: Table S1Cell type-specific results of differential expression testing between OA and healthy controls
Genes (738): AAK1 ABCD3 ACOT13 ACSL6 ACTG1 ADGRA3 ADGRL1 ADRM1 AK6 AKAP10 AKT3 ALDOA ANAPC1 ANAPC16 ANKRD10 AREG ARF6 ARHGEF7 ARID1A ARMC8 ASB3 ASB9 ASNSD1 ATF5 ATG101 ATG13 ATP1B3 ATP5F1A ATP5IF1 ATP5MC1 ATP5ME ATP5MK ATXN3 B3GAT2 B3GLCT BACC1 BBOF1 BBX BIRC6 BOD1L2 BOP1 BORCS5 BORCS7 BORCS8 BRAF BRD7 BRI3 BROX BSG BTF3 C10orf62 C11orf97 C1QBP C1orf52 C20orf96 C5orf47 C5orf58 C6orf89 CALM2 CAND1 CARD19 CARM1 CARNMT1 CASP8AP2 CATSPERZ CBLB CBX5 CCDC122 CCDC144A CCDC167 CCDC186 CCDC191 CCDC192 CCDC28B CCDC66 CCDC71 CCDC91 CCNI CCT2 CD24 CDK11B CEBPZOS CENPQ CENPW CEP126 CEP131 CEP162 CEP295 CEP76 CEP83 CFAP20 CFAP221 CFAP36 CFAP53 CFAP57 CFAP70 CFAP74 CFAP97 CFDP1 CHCHD1 CHMP3 CHORDC1 CHP1 CIART CITED2 CKS2 CLTC CMC1 CMSS1 CNBD2 CNTNAP3B COX11 COX14 COX17 COX4I1 COX6A1 COX7A2L COX7B2 COX8A CPVL CRAMP1 CRISP2 CSAD CST3 CSTF3 CTNNBIP1 CTTN CYRIB DCAF6 DCTN2 DCTN4 DCTN5 DCUN1D1 DDIAS DDX5 DDX6 DEMA1 DHX15 DHX30 DLG1 DMAC1 DNAJA1 DNAJA3 DNAJB6 DNAJC21 DNAJC30 DOCK8 DPF2 DPPA4 DPY19L3 DPY30 DRC3 DTWD1 DUSP5 DYNC1I2 DYNLL1 DYNLRB1 DYNLRB2 DYNLT2 DYNLT2B EDRF1 EEF1A1 EEF1B2 EEF2 EEF2KMT EGFL7 EIF1 EIF3H EIF3K EIF4A1 EIF5 EIF5A ELOB ELOVL5 ENO1 EP300 ERICH1 ERO1B ERVK3-1 ETFDH ETFRF1 FAAP20 FAM133B FAM222B FAM234A FAM234B FAM25G FAM53C FAU FBXL20 FBXL5 FBXO22 FDX2 FKBP8 FMC1-LUC7L2 FNIP1 FOS FOXC2 FOXN3 FTH1 FTL G6PD GABARAPL2 GABPB1 GABRB3 GAGE1 GANC GAPDH GAREM1 GARIN5A GATB GATD3 GCN1 GCNT2 GFRA1 GGA2 GID8 GLG1 GLRX2 GLUL GNG5 GOLGA8B GOLPH3 GPALPP1 GPANK1 GPAT4 GPBP1L1 GPM6B GSG1 GUK1 H3-3A H3-3B HACD2 HACD3 HACD4 HAPSTR1 HDAC2 HDGFL3 HERC4 HIBCH HIF1AN HINT1 HLA-B HMGA1 HMGB1 HMGB2 HMGB4 HNRNPA1L2 HNRNPA2B1 HNRNPDL HOXB4 HSP90AA1 HSP90AB1 HSPA1A HSPA8 IAH1 ICE1 ICE2 ID4 IER3IP1 IFT22 IGF1R IGF2BP2 IGFBP2 IGFBP7 INAFM1 INTS6 IREB2 IST1 JRK KANK1 KHDC4 KHDRBS3 KHSRP KIAA1143 KIF9 KIZ KMT5A KMT5B KPNA6 KRABD1 KRTCAP2 LAMTOR5 LARP4B LELP1 LINS1 LMO4 LNPEP LRRIQ1 LSM14A LSM4 LSM8 LUC7L2 LUC7L3 LYPLA1 MAP2K2 MAP3K20 MAPKAPK5 MAT2A MAT2B MATR3 MBD5 MBD6 MCL1 MCM8 MCRIP1 MEA1 MECP2 MED16 MED21 MED31 MEF2C METAP1 MEX3B MEX3C MIA2 MICOS13 MIEF1 MIF MINK1 MISFA MMS19 MMS22L MORC1 MORF4L1 MRPL18 MRPL27 MRPL30 MRPL41 MRPL42 MRPL52 MRPL54 MRPL57 MRPS21 MRPS33 MSL1 MTERF1 MTERF3 MTERF4 MTIF3 MTMR3 MTREX MYDGF MYL12B MZT2A NAA20 NAA38 NAA60 NACA NAMPT NANOS3 NAPRT NAT9 NATD1 NBPF14 NCBP2 NCBP3 NCK1 NCOA7 NDUFA3 NDUFA7 NDUFAF2 NDUFAF4 NDUFAF8 NDUFB1 NDUFB3 NDUFB4 NDUFB8 NDUFC1 NEDD4L NEFL NEK5 NELFA NF1 NHLRC3 NMT1 NOP53 NOVA1 NPEPPS NPM1 NR2C2 NRDC NRDE2 NREP NSA2 NSMCE3 NSUN6 NUBP2 NUDT5 NUP153 NUP58 NUPR2 OAZ1 OAZ3 ODF2 ODF2L OGDH OOEP OTULIN OXA1L PABPC1 PAN3 PARK7 PARN PBX1 PCIF1 PCNP PCNX4 PDHX PDIA3 PDPR PDXDC1 PET100 PFDN1 PFDN4 PFN1 PHC1 PHF20 PHF5A PHF7 PHF8 PHYKPL PIAS1 PIAS2 PIGBOS1 PIN4 PIP4P2 PLPP1 PLPP2 PLPPR2 PLPPR3 PLPPR5 PNMA8A PNRC2 POGZ POLR2J3 POLR2M POP7 POU2F1 PPP2CA PPP4R3A PPP4R3B PPP6R1 PPP6R2 PPWD1 PRDX1 PRDX5 PRELID3B PRMT2 PRMT9 PRPF18 PRPF8 PRRC2A PSIP1 PSMA2 PSMA6 PSMB1 PSMD2 PSMD9 PTGDS PTMA PTP4A1 PTPN2 PTPN20 PTS PUM3 PUS7L PYM1 RAB29 RAB4A RAB5IF RABIF RABL2B RAC1 RAC3 RACK1 RAN RANGAP1 RAP1B RBBP4 RBBP5 RBIS RBM23 RBM25 RBM27 RCC2 REC114 RGMB RGS2 RHOT1 RICTOR RNF10 RNF187 RNF2 RNF4 ROR2 RPL10 RPL11 RPL12 RPL13 RPL13A RPL14 RPL15 RPL17 RPL18 RPL18A RPL19 RPL21 RPL23A RPL24 RPL28 RPL3 RPL32 RPL34 RPL35 RPL35A RPL36A RPL37A RPL38 RPL4 RPL5 RPL6 RPL7 RPL7A RPL8 RPL9 RPLP0 RPLP1 RPLP2 RPP21 RPRD1A RPRD2 RPS12 RPS14 RPS15 RPS15A RPS16 RPS17 RPS18 RPS19 RPS2 RPS20 RPS23 RPS24 RPS25 RPS26 RPS27 RPS27A RPS27L RPS3 RPS3A RPS4X RPS5 RPS6 RPS7 RPS8 RPS9 RPSA RPSA2 RRP7A RSKR RSRP1 RUBCN RWDD1 RYK S100PBP SAP18 SAP25 SAP30 SARAF SBF1 SBNO1 SCAF8 SCO1 SCX SDHAF3 SDHC SEC14L1 SEC22B SERINC5 SERPINI1 SET SETD1A SF3B2 SF3B6 SFI1 SGF29 SH3RF2 SHTN1 SIN3A SKI SKP1 SLC12A5 SLC12A6 SLC25A26 SLC25A3 SLC25A37 SLC5A3 SLC71A1 SLC71A2 SLF1 SLF2 SMAD2 SMARCB1 SMC3 SMCP SMIM10L1 SMIM26 SMIM47 SMIM8 SMNDC1 SNRNP200 SNRNP27 SNRPC SNRPN SNU13 SOCS7 SOD1 SPESP1 SPG21 SPIDR SPPL2B SPSB3 SPTAN1 SREK1IP1 SRM SRP14 SRPRA SRRM2 SRSF10 SRSF4 SRSF6 SS18 SSX3 STK35 STMP1 SUGP2 SUSD6 SVBP SWI5 SYMPK SYNC SYT14 TAF11 TAF1D TAF9B TANK TCAF1 TGIF1 THUMPD1 TIMM10 TIMM8B TIMM9 TMBIM4 TMEM120A TMEM126B TMEM243 TMEM256 TMEM260 TMEM263 TMEM266 TNP1 TOMM5 TPPP2 TPT1 TRAPPC12 TRMO TRMT10A TRMT112 TSACC TSPAN6 TSPY2 TSSK6 TTC14 TTC17 TUBA1B TUBB4B TUBD1 TUBG1 TULP4 TZMP1 U2AF1 UBA52 UBA6 UBB UBC UBE2G1 UBE2K UBE3C UBL4B UBXN8 UPF2 UQCC3 UQCR11 USP31 UTP4 UXT VCX VCX3A VPS8 WAPL WASHC1 WASHC2C WBP2NL WDFY2 WDR26 WIPF2 XRRA1 YAF2 YBX1 YBX3 YWHAB YWHAH YWHAZ ZBED11 ZBTB44 ZDHHC21 ZMAT2 ZNF134 ZNF264 ZNF302 ZNF397 ZNF428 ZNF431 ZNF462 ZNF493 ZNF516 ZNF518A ZNF532 ZNF557 ZNF559 ZNF778 ZNF83 ZNF84 ZNF891 ZNF90 ZNG1E ZPR1

Column: mmc1.xlsx-Diff_Sgonia-Gene
Caption: Table S1Cell type-specific results of differential expression testing between OA and healthy controls
Genes (968): AAK1 ABHD17B ACTG1 ACTR3 ADAM17 ADD1 ADGRL1 AEBP2 AFMID AGPAT1 AIRIM AK6 ALKAL2 ALKBH2 ALYREF ANAPC10 ANAPC13 ANAPC16 ANKRD10 ANKRD26 ANP32B ANTKMT AP1S2 APOE AREG ARFIP1 ARFRP1 ARHGEF10 ARHGEF33 ARID1A ARL5A ARL6IP6 ARMC10 ARMH1 ARPC2 ART3 ASB3 ATF7IP2 ATG101 ATP2A2 ATP5F1A ATP5IF1 ATP5ME ATP5MK ATXN2L B3GAT2 BAHCC1 BBIP1 BBOF1 BET1 BIRC6 BLOC1S6 BNIP3 BOLA3 BOLL BOP1 BORCS7 BORCS8 BRD7 BRI3 BSCL2 BSG BUD23 C11orf97 C15orf40 C18orf54 C1D C1orf52 C2orf68 C2orf69 C5orf24 C5orf47 C5orf58 C8orf33 CAAP1 CALM2 CAMLG CAND1 CARD19 CASP2 CASP8AP2 CATSPERZ CBX5 CCDC18 CCDC186 CCDC191 CCDC66 CCDC73 CCDC74B CCDC90B CCNDBP1 CCNI CCT2 CCT6A CDC50A CDCA7 CDK10 CDK11B CDKN2D CEBPZOS CENPQ CENPW CEP126 CEP131 CEP135 CEP15 CEP162 CEP290 CEP295 CEP41 CEP83 CETN3 CFAP20 CFAP221 CFAP276 CFAP36 CFAP53 CFAP74 CFAP97 CFDP1 CFL1 CHCHD1 CHCHD10 CHCHD2 CHCHD7 CHD9 CHMP3 CHORDC1 CHRAC1 CHURC1 CIBAR1 CIRBP CIRSR CKS2 CLN5 CLNS1A CLSTN1 CLTC CLUH CMSS1 CMTM2 CNBD2 CNBP CNFN CNIH1 CNOT6 CNPY2 COA1 COA4 COA5 COA6 COA8 COMMD2 COPE COQ10A COX11 COX16 COX17 COX4I1 COX7B COX8C COXFA4L3 CPSF1 CPSF6 CRAMP1 CRISP2 CRY1 CSAD CST3 CSTF3 CT45A10 CT47B1 CT55 CTCFL CTNND1 CTTN CTU2 CWF19L2 CYP20A1 DBI DCAF4 DCK DCLRE1C DCPH1 DCTN5 DCUN1D1 DDIAS DDX21 DDX23 DDX5 DDX6 DEMA1 DFFA DGAT2 DHX15 DMKN DNAAF2 DNAAF5 DNAAF9 DNAJA1 DNAJA3 DNAJB6 DNAJB9 DNAJC10 DNAJC19 DNAJC21 DNAJC24 DNAJC5G DNPH1 DPF2 DPP7 DPY19L3 DPY30 DR1 DRC3 DRC8 DUSP5 DYNLL1 DYNLT2B EEF1A1 EEF1B2 EEF2 EEF2KMT EFTUD2 EGFL7 EIF1 EIF1AD EIF2B4 EIF2S3 EIF3J EIF4A1 EIF5 ELOB ENOPH1 ENOSF1 EPN1 ERI2 ERVK3-1 ESF1 ETNK1 EXOG EYA3 FAAP20 FAM114A2 FAM133B FAM177A1 FAM219B FAM229A FAM234A FAM234B FAM9B FAR1 FASTK FAU FBXL20 FBXL3 FBXO22 FBXO3 FDX1 FKBP2 FKBP8 FMC1-LUC7L2 FNIP1 FOS FOSB FOXJ3 FOXRED2 FRA10AC1 FRG1 FTH1 FTL GABPB1 GABPB2 GAGE12E GAGE13 GAPDH GATC GATD1 GATD3 GCN1 GINS1 GLCE GNG5 GOLGA6L10 GOLGA8B GOLT1B GPALPP1 GPAT4 GPN3 GSG1 GSKIP GTF2H2 GULP1 H2AJ H2BC12 H3-3A H3-3B H4C3 HACD2 HACD3 HAPSTR1 HBQ1 HDAC2 HDDC3 HDGFL2 HDGFL3 HERC5 HGH1 HIBCH HINT3 HMBS HMGA1 HMGB1 HMGB2 HMGB4 HMGN2 HNRNPA1L2 HNRNPA2B1 HNRNPDL HORMAD1 HSF2BP HSP90AA1 HSP90AB1 HSPA1A HSPA1B HSPA8 IAH1 IARS1 ICE1 ICE2 IER3IP1 IFI27L2 IFT20 IFT22 IFT46 IGFBP2 IGFBP7 INIP INPP5F INTS14 IPO4 IPO9 IQCB1 IREB2 ISG20L2 IST1 ITCH JRK KANK1 KCTD20 KDM6B KGD4 KHDC4 KHSRP KIFBP KIZ KLHL20 KMT5B KMT5C KPNA6 KRABD1 KRIT1 KRTCAP2 KRTCAP3 LAMTOR5 LDHB LELP1 LEMD3 LINS1 LLPH LMLN LRBA LRRC14 LRRIQ1 LRRIQ3 LSM14A LSM4 LSM8 LUC7L2 LUC7L3 LUZP1 LYAR LYPLA1 LYRM2 LYRM7 MAGOHB MAN1A2 MAP2K2 MAP3K13 MAP3K20 MAP3K7 MAP7 MAPDA MAPK1IP1L MAPK9 MARCKSL1 MAT2A MAT2B MATR3 MBIP MCM8 MCRIP1 MCUB MED11 MED15 MED21 MED31 MED7 MED9 MEIOB MEIOC MEIOSIN MEST METAP1D METTL4 MFAP3L MFN2 MGA MIA2 MICOS13 MIEF1 MIF MISFA MISO1 MIX23 MMADHC MOB2 MORF4L1 MORN2 MPC1 MPLKIP MPV17 MRPL1 MRPL11 MRPL17 MRPL27 MRPL30 MRPL43 MRPL52 MRPL57 MRPS17 MRPS18C MRPS21 MRPS26 MRPS33 MRPS34 MTERF3 MTERF4 MTIF3 MTMR3 MYDGF NAA20 NAA25 NAA38 NAA60 NAE1 NAMPT NAPRT NARS1 NASP NAT10 NBPF1 NCBP3 NCK1 NDFIP2 NDUFA11 NDUFA3 NDUFA7 NDUFAF2 NDUFB1 NDUFB3 NDUFB8 NDUFC1 NDUFS5 NDUFV3 NECAP1 NEFL NEK4 NEMP1 NET1 NFAT5 NHLRC3 NMD3 NMT1 NMT2 NOVA1 NPC1 NPM1 NPTX2 NR2C2 NRDC NRDE2 NSA2 NSF NSMCE3 NSRP1 NUCLEOLIN NUDC NUMB NUP188 NUP58 NUP62 NUPR2 NUS1 OAZ1 OAZ3 ODF2 OTULIN OXA1L PABIR1 PABPC4 PAK1IP1 PAN3 PARK7 PARP1 PCGF6 PCID2 PCNP PCNX4 PDCL2 PDIA3 PDPR PDXDC1 PDZD8 PET100 PFDN4 PFN1 PGRMC1 PHC3 PHF20 PHF7 PHF8 PHYKPL PIAS1 PIAS2 PIDD1 PIGBOS1 PIGF PIGP PIGS PIN4 PIP5K1A PJA2 PLPP2 PNPLA2 PNRC2 POLK POLR1G POLR2D POLR2J2 POLR2J3 POLR3E PPP2R3C PPP3CC PPP4R3A PPP4R3B PPP6R1 PPP6R2 PPP6R3 PPTC7 PPWD1 PRDX5 PRELID3B PREPL PRKAG1 PRKD3 PRMT9 PRP4K PRPF18 PRPF31 PRPF8 PRRC2A PSIP1 PSMA2 PSMA6 PSMA7 PSMD9 PSORS1C1 PSPH PTBP2 PTGDS PTMA PTPN20 PTPRF PUDP PUM3 PUS1 PYM1 RAB18 RAB3GAP1 RAB5B RAB5IF RABL2B RAC1 RACGAP1 RACK1 RAD54L2 RAN RANBP1 RAP1B RBFA RBIS RBM23 RBM27 RBM44 RBM4B RBMXL3 RBSN RCC2 REC114 REEP5 REX1BD REXO4 RHOT1 RHOXF1 RICTOR RIIAD1 RIOX1 RNASEH2C RNF11 RNF115 RNF138 RNF141 RNF187 RNF2 RNF4 RNF6 ROMO1 RP9 RPAP3 RPIA RPL10 RPL10A RPL11 RPL12 RPL13 RPL13A RPL14 RPL15 RPL17 RPL18A RPL19 RPL21 RPL23A RPL28 RPL3 RPL32 RPL35 RPL36A RPL37A RPL4 RPL41 RPL5 RPL6 RPL7 RPL7A RPL7L1 RPL8 RPL9 RPLP0 RPLP1 RPLP2 RPP21 RPP25L RPRD1A RPRD2 RPS12 RPS14 RPS15 RPS15A RPS16 RPS17 RPS18 RPS19 RPS2 RPS20 RPS23 RPS24 RPS25 RPS27 RPS27A RPS27L RPS3 RPS3A RPS4X RPS5 RPS6 RPS7 RPS8 RPS9 RPSA RPSA2 RPUSD2 RRP12 RRP15 RSKR RSPRY1 RSRP1 RUBCN RYK S100A10 SAP18 SAP25 SAR1B SARAF SARNP SCAF11 SCAF4 SCAF8 SCMH1 SCML1 SCX SDHAF3 SDHD SEC11C SEC22B SEC22C SEC24B SEC31A SEC62 SELENOT SEPHS2 SERP1 SERPINI1 SET SF3B2 SF3B3 SF3B6 SFI1 SFR1 SFRP1 SGF29 SHARPIN SHTN1 SKP1 SLBP SLC12A6 SLC25A3 SLC25A4 SLC25A5 SLC31A1 SLC39A4 SLC5A3 SLC71A1 SLC71A2 SLC75A1 SLF1 SLF2 SMARCC2 SMC3 SMCP SMG1 SMIM10L1 SMIM20 SMIM26 SMIM30 SMN1 SMPD4 SNAPC3 SNAPC5 SNRNP27 SNRPB2 SNRPN SNU13 SOCS7 SOD1 SOHLH2 SORL1 SP1 SPACA9 SPCS3 SPDL1 SPESP1 SPG11 SPOPL SPPL2B SPRYD7 SREBF2 SREK1IP1 SRP14 SRP9 SRPRA SRRM2 SRSF10 SRSF6 SSX3 STAG3 STARD7 STK17B STMN1 STMND1 STMP1 STT3B SUB1 SUMO2 SUSD6 SUV39H2 SVBP SYCE1 SYCE3 SYCP3 SYNC TAF11 TAF13 TAF1D TAF4 TAF9 TANK TBCB TCAF1 TCL1A TCOF1 TCP1 TDP1 TDRD12 TDRD9 TEX101 TEX11 TEX9 TFB2M TFRC TIGAR TIMM10B TIMM23 TIMM29 TIMM44 TIMM8B TIPRL TKFC TKTL1 TLE3 TM2D1 TMA16 TMA7 TMBIM4 TMCO1 TMEM116 TMEM120A TMEM138 TMEM141 TMEM216 TMEM255B TMEM256 TMEM263 TMEM33 TMEM50B TMEM80 TMSB10 TMUB2 TMX1 TMX3 TNP1 TNPO3 TOMM20 TOMM5 TOP1 TOP2B TOR1AIP2 TPPP2 TPT1 TPTE TRA2A TRAM1 TRIAP1 TRIM44 TRIT1 TRMO TRMT10A TRMT112 TRMT13 TSACC TSEN2 TSLIG3C TSPY2 TSPYL1 TSTD2 TTC1 TTC14 TTC17 TUBA1B TUBA3C TUBB TUBB4B TUBE1 TULP4 TUSC3 TVP23B TWF1 U2AF1 UBA52 UBA6 UBAP2L UBB UBC UBE2G1 UBE2S UBXN8 UGT8 UHRF1 UNK UPF2 UQCC3 UQCC5 UQCR11 UQCRHL UQCRQ URI1 UTP25 UTP4 VAMP2 VAMP7 VARS1 VCX VCX3A VIM VPS29 VPS36 VPS50 WAPL WASHC1 WBP2NL WDR12 WDR20 WDR70 WDR77 XPO6 XRCC4 XRRA1 YAE1 YBX1 YBX3 YIPF4 YIPF5 YWHAB YWHAE YWHAZ YY2 ZBED11 ZBED5 ZCCHC9 ZDHHC20 ZFC3H1 ZNF136 ZNF202 ZNF264 ZNF302 ZNF516 ZNF518A ZNF544 ZNF559 ZNF593 ZNF639 ZNF655 ZNF664 ZNF765 ZNF778 ZNF800 ZNF84 ZNF875 ZNF91 ZNF92 ZNG1A ZNG1E ZNRD2 ZPR1 ZRANB2 ZSWIM7 ZWILCH

Column: mmc1.xlsx-Scyte-Gene
Caption: Table S1Cell type-specific results of differential expression testing between OA and healthy controls
Genes (1119): ABHD2 ACAT1 ACBD3 ACBD6 ACOT13 ACRBP ACTB ACTG1 ACYP1 ADAD1 ADAD2 ADAM18 ADAM32 ADO AGBL5 AHRR AIMP2 AK6 ALDH1A2 ALKBH7 ALYREF AMDHD2 AMN1 AMZ2 ANAPC16 ANKRD13A ANKRD36B ANP32B AP1M1 AP2A2 AP2B1 AP4S1 APH1B APLP2 APOE AQP11 AQP5 AREG ARID2 ARL3 ARL4A ARL6 ARLN ARMC1 ARMC2 ARPC5 ARSA ARV1 ASRGL1 ATG101 ATG13 ATG4D ATP1B3 ATP23 ATP5F1A ATP5IF1 ATP5MK ATP6V0B ATP6V1F ATRAID AURKA AURKC AXDND1 B9D1 BAG2 BAZ2B BBIP1 BBOF1 BBS5 BCAP29 BCAP31 BET1L BIRC6 BMERB1 BOD1L2 BORCS7 BORCS8 BRAF BRAP BRD7 BRDT BSCL2 BSG BTF3L4 BTG3 BUD23 C10orf53 C10orf67 C11orf58 C11orf65 C11orf71 C12orf75 C15orf61 C16orf86 C16orf95 C18orf21 C19orf53 C1orf105 C1orf56 C22orf23 C3orf62 C5orf58 C5orf63 C6orf62 C9orf43 CABYR CALM2 CALR CAMLG CAPNS1 CARD19 CARM1 CASP8AP2 CATSPER2 CATSPERT CATSPERZ CAVIN3 CBLN1 CBX1 CBX5 CCDC110 CCDC112 CCDC136 CCDC144A CCDC146 CCDC157 CCDC158 CCDC169 CCDC180 CCDC186 CCDC191 CCDC30 CCDC39 CCDC42 CCDC62 CCDC7 CCDC74A CCDC74B CCDC86 CCDC91 CCHCR1 CCNA1 CCNB2 CCNI CCT2 CCT6A CCT6B CD320 CD47 CD63 CD9 CDC20 CDC42EP3 CDC6 CDCA5 CDK11B CDK19 CDK3 CDK7 CDKL2 CDKN3 CEBPZ CEBPZOS CENPH CENPS-CORT CENPW CEP112 CEP126 CEP162 CEP170 CEP295 CEP41 CEP43 CEP70 CEP83 CETN1 CFAP119 CFAP20 CFAP206 CFAP210 CFAP221 CFAP251 CFAP276 CFAP298 CFAP299 CFAP36 CFAP43 CFAP46 CFAP53 CFAP68 CFAP70 CFAP92 CFAP97 CFD CFL1 CGRRF1 CHAC2 CHCHD2 CHCHD5 CHCHD6 CHCT1 CHGB CHMP3 CHPT1 CHURC1 CIB1 CIBAR1 CIMAP3 CIMIP1 CIMIP6 CINP CIRBP CIRSR CISD1 CKS2 CLGN CLSPN CMTM2 CNBD2 CNBP CNTROB COA4 COA5 COA8 COIL COMMD1 COMMD4 COMMD8 COPRS COPS5 COX16 COX6B2 COX7A2L COX7B2 CPSF1 CPVL CRAMP1 CRAT CREM CRISP2 CRYBG3 CRYZL1 CSRP2 CST3 CSTPP1 CT45A10 CTCFL CTSF CUEDC2 CYB5D2 CYB5R2 DACH1 DALRD3 DAW1 DBI DCAF10 DCAF5 DCAF7 DCPH1 DCTN2 DCTN5 DCUN1D1 DDOST DDT DDX19B DDX20 DDX24 DDX25 DDX46 DDX5 DECR1 DEMA1 DESI1 DEUP1 DHFR DHX30 DHX32 DKKL1 DLGAP2 DLK1 DMAC1 DNAAF1 DNAAF11 DNAAF3 DNAAF8 DNAH14 DNAI1 DNAI7 DNAJB1 DNAJB11 DNAJC27 DNAJC30 DNAJC5G DNAL1 DNALI1 DPCD DPEP3 DPH7 DPM3 DPP7 DPY19L2 DRC10 DRC2 DRC3 DRC9 DSTN DTD1 DUS3L DUSP15 DUSP18 DUT DXO DYDC1 DYM DYNC1I2 DYNC2I1 DYNLL1 DYNLRB2 DYNLT2 DYRK3 DZIP1 DZIP3 ECE2 EEF1A1 EFCAB10 EFCAB11 EFCAB5 EFHC1 EGFL7 EGLN2 EHD1 EIF1 EIF1B EIF4A1 EIF5 EIF5A2 EIF5AL1 EIF5B ELOF1 ELP5 EMSY EPC1 EPCAM ERGIC3 ERO1B ERP29 ERVK3-1 ETFRF1 EXOSC4 FAAP20 FAHD2A FAM161A FAM174A FAM216A FAM227B FAM228A FAM229A FAM229B FAM234A FANK1 FBXO36 FBXO43 FBXW5 FDFT1 FKBP2 FKBP8 FLII FLOT1 FMC1-LUC7L2 FMR1NB FNIP1 FOSB FRG1 FSIP2 FTCD FTH1 FTL FUZ GARIN5A GATD3 GEMIN4 GEMIN6 GGH GID4 GK2 GKAP1 GLB1L GLCE GLIPR1L2 GMNN GMPPB GMPS GNAS GNG5 GOLGA8B GOT1 GPBP1 GPHRB GPR137 GRINA GRK4 GSG1 GSTM3 GSTZ1 GULP1 GYG1 H1-2 H2AJ H3-3A H3-3B H3-5 HACD3 HAGH HAPSTR1 HDAC2 HDGFL1 HDGFL3 HEMK1 HERC5 HMGA1 HMGB1 HMGB2 HMGB4 HMGN2 HMMR HNRNPA2B1 HNRNPA3 HNRNPC HNRNPD HNRNPDL HNRNPLL HNRNPR HORMAD1 HPRT1 HSF1 HSF5 HSP90AA1 HSP90AB1 HSP90B1 HSPA4L HSPA5 HSPA8 HVCN1 HYCC1 IAH1 ICE1 ICE2 IER3IP1 IFT122 IFT22 IFT27 IFT56 IFT70A IFT74 IFT80 IGFBP2 IGFBP7 IGHMBP2 IMPA1 INO80C INTS6 IPO4 IQCK IQSEC3 IQUB ISCU ISOC2 ITGAE ITGB3BP ITGB6 ITM2B IZUMO4 KANK1 KAT7 KATNAL2 KATNB1 KCTD19 KDM4D KHSRP KIF5B KIF9 KIFBP KIZ KLHDC3 KLHDC9 KMT5B KMT5C KNSTRN KPNA5 KRABD1 KRT10 KRTCAP2 KYNU LACTB LACTB2 LAMTOR5 LAP3 LARP1B LARP6 LCA5L LDHAL6B LDHB LEKR1 LELP1 LETM2 LGALS8 LIAT1 LINS1 LMAN2 LNP1 LRPAP1 LRR1 LRRC23 LRRC27 LRRC34 LRRC36 LRRC37B LRRC46 LRRC73 LRRCC1 LRRIQ1 LRRIQ3 LRTOMT LRWD1 LSM4 LSM8 LUC7L2 LUZP1 LY6K LYAR LYL1 LYPD4 LYRM1 LYRM7 LZTFL1 MAGEA4 MAGEA9B MAGI1 MATR3 MBD1 MCM4 MCM8 MCRIP1 MCRIP2 MDC1 MDH1B MDH2 MEA1 MED13 MED21 MEIG1 MEIOB MEIOC MEIOSIN MESD METTL23 METTL26 MFF MIEN1 MISFA MKKS MKRN1 MNS1 MOK MORF4L1 MORN2 MORN5 MRGBP MRM3 MRPL17 MRPL28 MRPL34 MRPL36 MRPL39 MRPL41 MRPL42 MRPL43 MRPL47 MRPL51 MRPL54 MRPL57 MRPS15 MRPS17 MRPS21 MRPS22 MRPS25 MRPS33 MRPS9 MTERF3 MTERF4 MTIF3 MTNAP1 MVD MYCBPAP MYDGF MYG1 MYL6B NAA20 NAA38 NACA2 NAE1 NASP NBPF1 NBPF14 NCBP3 NCKAP1 NDUFA3 NDUFA7 NDUFAF1 NDUFAF2 NDUFAF3 NDUFAF7 NDUFB1 NDUFB10 NDUFB3 NDUFB4 NDUFB8 NDUFV3 NEK11 NEK2 NEK5 NELFE NEU3 NKAPL NME5 NMNAT3 NMT1 NOAZFP NOL4L NOSIP NOVA1 NPC2 NPHP1 NPM1 NR2C2 NRDC NSA2 NSMCE1 NSMCE3 NSUN6 NTMT1 NUB1 NUCLEOLIN NUDCD3 NUDT1 NUDT4 NUP58 NUPR2 OBSL1 ODAD4 ODF2 OPTN ORC6 ORMDL2 OSCP1 OSER1 OTULIN OXLD1 P3H1 PA2G4 PABPC3 PACRGL PAGE1 PALLD PAN3 PBK PCBP1 PCF11 PCGF5 PCNX4 PCSK4 PCYT1A PCYT2 PDCL2 PDE3B PDHA2 PDIA3 PDIA6 PDXK PET100 PFKP PFN1 PFN4 PGAM2 PGK2 PHKG2 PIAS2 PIDD1 PIERCE1 PIGBOS1 PIGP PIH1D2 PIWIL1 PKIG PLAAT1 PLAAT3 PLD3 PLEKHO1 PLIN3 PLK2 PLK4 PLPP1 PLPP5 PMM1 PNMA1 PNMA5 PNPLA6 PNRC2 POLL POLR1D POLR2F PPA2 PPIB PPIG PPIL6 PPP1CC PPP1R1C PPP1R36 PPP1R42 PPP2R1B PPP2R3C PPP3CC PPP3R2 PPP4R3A PPP4R3B PPP6R1 PRADC1 PRAME PRAP1 PRCP PRDX1 PRDX4 PRELID3B PRIM1 PRKAA1 PRM1 PRMT9 PROCA1 PRPH PRPS1L1 PRSS21 PRSS50 PSAP PSENEN PSMA2 PSMA6 PSMB3 PSMC1 PSMD4 PSMD9 PSMG1 PSORS1C1 PSPH PTAR1 PTGDS PTGES3 PTMA PTPMT1 PTPN20 PTRHD1 PTTG1 PUM3 PXYLP1 PYM1 RAB11FIP5 RAB13 RAB4A RAB8B RABGAP1L RABIF RAC1 RAD51AP2 RAN RANGRF RAP1B RBM17 RBM27 RBM3 RDH14 REC114 REEP3 REEP4 RFX2 RFX4 RGS22 RHOA RIBC2 RNF10 RNF113B RNF114 RNF181 RNF187 RNF20 RNF212B RNF32 RNF6 RNPS1 ROPN1 ROPN1B ROPN1L RPA2 RPF1 RPF2 RPL10 RPL10A RPL10L RPL11 RPL12 RPL13 RPL13A RPL15 RPL17 RPL18A RPL19 RPL21 RPL22L1 RPL28 RPL3 RPL36AL RPL8 RPLP0 RPLP1 RPLP2 RPN2 RPP14 RPS10 RPS12 RPS14 RPS17 RPS18 RPS19 RPS2 RPS27A RPS3 RPS3A RPS4Y1 RPS5 RPS6 RPS7 RPS8 RPS9 RPSA RPUSD3 RRP7A RSKR RSPH1 RSPH14 RSPH9 RSRP1 RTF1 RUBCN RUVBL2 RWDD2A SAC3D1 SAP25 SAP30 SARAF SAXO2 SAYSD1 SCAND1 SCCPDH SCML1 SDF2L1 SDHAF3 SEC22B SERBP1 SERP1 SERPINB6 SET SETD3 SF3B5 SF3B6 SFMBT1 SFPQ SH3GLB1 SHARPIN SHCBP1L SHTN1 SIGLECL1 SIRAL2 SIVA1 SKP1 SLBP SLC12A6 SLC25A19 SLC25A5 SLC25A51 SLC2A5 SLC2A8 SLC30A4 SLC35E4 SLC37A1 SLC39A3 SLC4A8 SLC6A16 SLC71A1 SLC9B1 SLCO6A1 SLF1 SLF2 SLK SLX9 SMC1B SMC3 SMCHD1 SMCP SMIM19 SMIM47 SMKR1 SMPD2 SNAPC3 SNRPB SNRPC SNRPN SNU13 SNUPN SNX6 SOCS7 SOD3 SOX5 SPA17 SPAG1 SPAG16 SPAG17 SPAG5 SPAG6 SPAG8 SPATA17 SPATA24 SPATA33 SPATA4 SPATA6 SPCS1 SPDYA SPG11 SPINT2 SPMIP4 SPPL2B SRA1 SRM SRP14 SRPK2 SRPRA SRRM2 SRSF10 SRSF7 SRSF9 SSH2 SSR4 ST7L STARD10 STARD6 STK32C STK33 STMP1 STPG1 STX8 STYXL1 SUB1 SUCLG1 SUMO2 SURF2 SUZ12 SVBP SVIP SWT1 SYCP1 SYCP2 SYCP3 SYNJ2BP TAF12 TBK1 TBL2 TBP TBPL1 TCHH TCP10L TCP11 TDRD10 TECR TERB2 TESC TESMIN TEX101 TEX19 TEX30 TEX38 THOP1 THRAP3 THTPA TIGAR TIMM50 TIMM9 TK2 TKFC TKTL1 TKTL2 TLCD3B TMA16 TMBIM4 TMBIM6 TMED9 TMEM120A TMEM220 TMEM225B TMEM232 TMEM263 TMEM59 TMPRSS12 TMSB4X TNP1 TNPO3 TOLLIP TOMM20 TOMM5 TOP1 TOP2A TP53RK TPD52L3 TPP2 TPPP2 TPR TRAPPC12 TRIM13 TRIM36 TRIOBP TRMT112 TRMT1L TRMT6 TRPT1 TSACC TSGA10 TSNAXIP1 TSPYL2 TSTD1 TTC12 TTC14 TTC21A TTC29 TTC3 TTI2 TTK TUBA3D TUBB2A TUBE1 TULP4 TXNDC15 TYMS TYSND1 TZMP1 U2AF1 U2SURP UBB UBE2K UBL4B UBXN4 UBXN6 UCHL3 UFC1 UQCC2 UQCR10 UQCR11 URI1 USP32 USP42 USP6 UTP4 VAPA VCX3A VCX3B VPS35 VPS8 WAPL WASF1 WASHC1 WDR53 WDR54 WDR62 WDR87 WFDC3 XKR9 XRRA1 YBEY YBX3 YIPF2 YPEL1 YRDC YWHAE ZBED11 ZBTB32 ZC2HC1C ZC3H14 ZCCHC10 ZCCHC14 ZCCHC17 ZCWPW1 ZCWPW2 ZDHHC3 ZFAND4 ZFP91 ZGRF1 ZMYND10 ZMYND12 ZNF264 ZNF431 ZNF473 ZNF518A ZNF544 ZNF546 ZNF557 ZNF689 ZNF821 ZNF846 ZNG1A ZNG1E ZNHIT2 ZPBP ZPR1 ZWILCH

Column: mmc1.xlsx-Leydig-Gene
Caption: Table S1Cell type-specific results of differential expression testing between OA and healthy controls
Genes (1079): AAMP ABCA5 ABCA8 ABCA9 ABLIM1 ACLY ACTR10 ACTR2 ADAR ADCY3 ADD1 ADD3 ADI1 ADIRF AEBP1 AFDN AFF4 AGTR1 AHNAK AHSA1 AIDA AKAP13 AKAP9 AKR1C1 AKR1C2 ALDH1A3 ALDH2 ALKBH7 ANAPC11 ANAPC16 ANG ANKDD1A ANKRD12 ANP32B ANXA2 AOX1 AP2S1 APOE APRT AR ARF1 ARF5 ARHGAP10 ARHGAP21 ARHGAP5 ARHGDIA ARID1B ARID5B ARL5A ARL6IP1 ARPC3 ARPC5 ARX ATF6B ATG12 ATL3 ATN1 ATOX1 ATP10D ATP1A1 ATP1B3 ATP5F1D ATP5F1E ATP5IF1 ATP5MC2 ATP5ME ATP5MF ATP5MG ATP5MJ ATP5MK ATP5PB ATP5PD ATP5PF ATP5PO ATP6V0B ATP6V1E1 ATP6V1F ATRX ATXN2 ATXN3 AURKAIP1 B2M BAG1 BANF1 BAZ2A BBLN BBX BCAP31 BDH2 BICC1 BNC2 BNIP3 BOC BRD10 BRK1 BSDC1 BST2 BTG2 BTG3 BZW1 C12orf57 C19orf53 C1orf21 C1orf54 C3 C5orf24 C6 CALCOCO2 CALR CALU CAMLG CAMTA1 CAND1 CANX CAP1 CAPZB CARHSP1 CAST CAVIN1 CBX3 CBX5 CCDC107 CCDC50 CCT7 CD164 CD248 CD302 CD34 CD63 CDC26 CDC37 CDC42 CDIPT CDKN1B CELF2 CFAP36 CFAP97 CFD CFDP1 CGGBP1 CHD4 CHMP2A CHMP3 CHMP4A CHST12 CIAO2B CIB1 CIRBP CIRSR CKB CLDN11 CLEC3B CLIC3 CLK1 CLTB CLTC CNIH1 CNN3 CNTN1 COL15A1 COL18A1 COL1A2 COL5A1 COL6A1 COL6A3 COLEC12 COMMD6 COPA COPS2 COPS9 COX14 COX16 COX17 COX5A COX6A1 COX6B1 COX7A1 COX7A2 COX7B COX7C COX8A CPE CPM CREB3L1 CRISP2 CRTAP CRYAB CSDE1 CSNK1E CSNK2B CST3 CSTB CTBP2 CTDSP1 CTDSPL CTNNA1 CTTN CWC15 CYBRD1 CYP20A1 CYSTM1 CZIB DAZAP2 DBI DBP DCN DCTN6 DCUN1D1 DDB1 DDR2 DDT DDX1 DDX17 DDX18 DDX21 DDX3X DDX46 DEK DGCR6L DHX9 DLC1 DMD DNAJB6 DNAJC1 DNAJC19 DNAJC7 DPF2 DPM3 DPP7 DPT DPYSL2 DRAP1 DSE DST DSTN DUT DYNC1H1 DYNC1I2 DYNC1LI2 DYNC2I1 DYNLRB1 DYNLT1 EBF1 ECH1 ECHDC2 EDNRB EEF1A1 EGFLAM EGFR EGR1 EHD2 EI24 EIF1 EIF1AX EIF2S2 EIF2S3 EIF3A EIF3G EIF3H EIF3I EIF3J EIF3M EIF4A1 EIF4B EIF4EBP2 EIF4G1 EIF5B ELN ELOC ELOF1 EMC10 EMP1 EMP2 ENY2 EPC1 EPS15 EPS8 ERCC1 ERGIC1 ERH ERICH1 ETFA EZR F3 FAAP20 FAM120A FAM133B FAM229B FAM50A FBLIM1 FBLN2 FBLN5 FBN1 FBXL3 FDFT1 FGFR1 FGFR1OP2 FHL1 FIS1 FKBP1A FKBP2 FKBP5 FLNA FLRT2 FNBP4 FNDC3B FNIP1 FOS FOSB FOXN3 FOXO3 FRG1 FSTL1 FTH1 FTL FXR1 FXYD1 FXYD6 G3BP1 GABARAPL2 GABPB1 GADD45B GADD45GIP1 GANAB GCC2 GDI2 GINM1 GLG1 GLUL GNAS GNB2 GNG12 GNG5 GOLGA4 GOLGB1 GPBP1 GPX3 GRINA GSN GSTO1 GSTT1 GTF2H5 GTF2I GYPC H2AJ H3-3B HACD3 HCFC1R1 HDAC2 HDAC7 HDLBP HECTD1 HERC2 HIC1 HIF3A HIGD2A HIKESHI HMGB4 HMGN3 HNMT HNRNPC HNRNPF HNRNPH1 HNRNPH3 HNRNPUL1 HP1BP3 HS6ST2 HSBP1 HSD17B11 HSD17B3 HSPA12A HSPA1A HSPA1B HSPB6 HSPD1 HSPE1 HSPG2 IAH1 IDS IER2 IER3IP1 IFI27 IFI27L2 IFITM1 IFITM2 IFT20 IFT25 IGFBP7 IK IL6ST INHBA INMT INSR IRF1 IRF2BP2 ITM2B JOSD2 JUN JUNB KANK2 KCTD12 KGD4 KIDINS220 KLF9 KMT2C KMT2E KPNB1 KRT10 KRT13 KRTCAP2 KTN1 LAMA2 LAMA4 LAMB1 LAMB2 LAMC1 LAMP1 LAMP2 LAMTOR5 LAPTM4A LARP1 LARP6 LARP7 LARS1 LELP1 LGALS1 LGALS3BP LHFPL6 LIFR LMO4 LMOD1 LPIN1 LPP LRP1 LRRC58 LSM1 LSM14A LSM3 LSM6 LSM7 LSM8 LTBP3 LUC7L3 MACROH2A1 MAF MAF1 MAFB MAGEF1 MAMDC2 MAP1B MAP1LC3A MAP3K20 MARK3 MAT2A MATN2 MATR3 MAX MBNL1 MBNL2 MCFD2 MCRIP1 MDM4 MEAF6 MED13L MED28 MED30 METAP2 METTL26 MFF MFGE8 MGP MICOS10 MICOS13 MIF MIMS2 MKLN1 MKRN1 MLF2 MMP14 MMP2 MMP24OS MOB1A MPC2 MPHOSPH8 MPLKIP MPST MPZL1 MRC2 MRFAP1 MRPL18 MRPL2 MRPL21 MRPL27 MRPL33 MRPL34 MRPL36 MRPL41 MRPL43 MRPL51 MRPL57 MRPS16 MRPS18C MRPS21 MSI2 MSL1 MSN MT1E MT1X MT2A MTIF3 MTLN MTUS1 MVP MXRA8 MYDGF MYH9 MYL6B MYLK MZT2A MZT2B N4BP2L2 NAA38 NAP1L1 NARS1 NASP NBDY NBEAL1 NBR1 NCKAP1 NCKAP5L NCOR2 NDFIP1 NDUFA1 NDUFA11 NDUFA13 NDUFA2 NDUFA3 NDUFA5 NDUFA6 NDUFAF2 NDUFAF3 NDUFB1 NDUFB10 NDUFB11 NDUFB2 NDUFB3 NDUFB4 NDUFB6 NDUFB7 NDUFB8 NDUFC1 NDUFC2 NDUFS4 NDUFS5 NDUFS6 NDUFS8 NDUFV2 NEGR1 NEMF NEXN NFAT5 NFE2L1 NFIA NFIB NFIC NFIX NGFR NHLRC3 NHP2 NID1 NIPBL NISCH NKTR NME3 NONO NOP10 NOSIP NOTCH2 NOVA1 NPHP3 NRDC NSA2 NSD3 NTAN1 NTRK2 NUMA1 OAT OGA OMD OPTN OST4 PA2G4 PABPC1 PABPC4 PABPN1 PAFAH1B1 PAIP1 PAK2 PALLD PAM PAPOLA PAWR PAXX PBX1 PCBP1 PCF11 PCMTD1 PCNP PCOLCE PDCD5 PDCD6IP PDGFRA PDGFRB PDK4 PDS5B PEA15 PEMT PENK PET100 PFDN1 PFDN2 PFDN4 PFDN6 PFN2 PGAM1 PHACTR2 PHIP PHLDB1 PIAS1 PIGP PIH1D1 PIK3R1 PILRB PIN4 PJA2 PKDCC PKIG PLA2G5 PLAAT4 PLAGL1 PLEKHF1 PLP2 PLPP1 PLPP3 PLSCR1 PLTP PNISR PNKD PNKP PNN PNRC2 PODN POLR1D POLR2B POLR2F POLR2I POLR2J POLR2J3 POLR2K POLR2L POMP POR PPA1 PPHLN1 PPP1CB PPP1CC PPP1R15A PPP2CB PPP3CA PRELP PRKAR1A PRM1 PROK1 PRP4K PRPF38B PRPF8 PRPS2 PRRC2B PRRC2C PRXL2A PSMA2 PSMA7 PSMB2 PSMB3 PSMB4 PSMB7 PSMC3 PSMC5 PSMF1 PSMG2 PTBP1 PTCH1 PTGDS PTMS PTN PTP4A2 PTPRG PTTG1IP PUM1 PURA PWWP2A QKI QSOX1 R3HDM2 RAB10 RAB11A RAB11B RAB13 RAB18 RAB1A RACK1 RAD21 RAD23A RAD23B RALBP1 RANBP1 RAP1A RAP1B RB1CC1 RBBP4 RBBP6 RBCK1 RBIS RBM26 RBM5 RBM6 RBMS1 RBMS3 RBMX RBPJ RBPMS RCN3 RDH14 RDX REEP3 REEP5 RGMA RGS22 RHOBTB3 RIMS2 RNASEH2C RNF114 RNF146 RNF187 ROCK1 ROMO1 RPAIN RPL10 RPL10A RPL11 RPL12 RPL13 RPL13A RPL15 RPL17 RPL18 RPL18A RPL19 RPL21 RPL22L1 RPL23A RPL24 RPL27A RPL28 RPL29 RPL3 RPL30 RPL32 RPL34 RPL35A RPL36A RPL36AL RPL41 RPL5 RPL6 RPL7 RPL7A RPL8 RPL9 RPLP1 RPLP2 RPN1 RPS10 RPS12 RPS13 RPS14 RPS15 RPS15A RPS16 RPS17 RPS18 RPS19 RPS19BP1 RPS2 RPS20 RPS23 RPS24 RPS26 RPS27 RPS27A RPS27L RPS3 RPS3A RPS4X RPS5 RPS6 RPS7 RPS8 RPS9 RPSA2 RSF1 RSL24D1 RSRC2 RSRP1 RTF1 RTL8C RUNX1T1 RWDD1 RWDD4 S100A13 S100A16 S100A6 SAFB2 SAMHD1 SARAF SAT1 SAT2 SCAF11 SCN7A SCOC SCP2 SDHA SDHC SEC23A SEC31A SEC61B SEC61G SELENOH SELENOK SELENOS SERBP1 SERINC1 SERINC3 SERP1 SERPINE2 SERPINF1 SERPING1 SERPINH1 SET SETBP1 SF3B1 SF3B6 SFRP1 SFRP4 SFT2D1 SH3BGRL3 SH3D19 SH3GLB1 SH3PXD2A SHOC2 SIVA1 SKIC3 SLC12A2 SLC38A2 SLC44A1 SLF2 SLIRP SLTM SMAD5 SMARCA2 SMARCC2 SMARCE1 SMCP SMDT1 SMIM14 SMIM26 SMOC2 SMS SNED1 SNRNP200 SNRNP70 SNRPB SNRPB2 SNRPD1 SNRPD2 SNRPD3 SNRPE SNRPF SNRPG SNRPN SNU13 SNW1 SNX3 SOD3 SON SORBS3 SORL1 SPART SPRY1 SPSB3 SPTAN1 SPTBN1 SREK1 SREK1IP1 SRPX SRSF1 SRSF10 SRSF11 SRSF4 SRSF7 SSB SSBP3 SSR1 SSR3 SSU72 ST13 STAG2 STAT6 STEAP4 STK3 STMP1 SUB1 SUN1 SUN2 SUPT4H1 SURF4 SYF2 SYNCRIP SYNE2 SYPL1 SYT1 SYTL4 TACC1 TAF1D TAGLN2 TALDO1 TAX1BP3 TBCA TBL1XR1 TCEA1 TCEAL1 TCEAL3 TCEAL4 TCEAL8 TCEAL9 TCF21 TCF4 TCF7L1 TCF7L2 TFPI TGFB1I1 TGFBR3 THBD THOC2 THOC7 THY1 TIMM8B TIMM9 TIMP1 TKT TLE4 TLE5 TM9SF3 TMA7 TMBIM4 TMBIM6 TMCO1 TMED10 TMED2 TMEM123 TMEM126B TMEM147 TMEM18 TMEM205 TMEM208 TMEM230 TMEM243 TMEM248 TMEM256 TMEM258 TMEM50A TMSB4X TMT1A TNNT3 TNP1 TNRC6A TNRC6B TNS1 TNS2 TOMM20 TOMM7 TOP1 TOR1AIP2 TPM1 TPM4 TRA2A TRAM1 TRAPPC1 TRAPPC2L TRIB2 TRIM56 TRIO TRIOBP TRIR TRMT112 TSACC TSHZ1 TSHZ2 TTC14 TTC17 TUBA1A TUBA1B TUBB TUT4 TXNDC15 TXNDC17 TXNRD1 U2AF1 UACA UBC UBE2B UBE2D3 UBE2I UBE2K UBE2N UBL5 UBXN1 UBXN6 UFC1 UGP2 UPF2 UPF3A UQCC2 UQCC5 UQCR10 UQCR11 UQCRB UQCRH UQCRQ USO1 USP15 USP16 UXT VAMP2 VAMP5 VAPA VDAC1 VDAC2 VGLL3 VIM VIT VPS35 WAC WASHC3 WBP2 WDR82 WNK1 WTAP YIPF4 YPEL5 YWHAE YWHAZ YY1 ZBED11 ZBTB16 ZBTB20 ZBTB44 ZC3H11A ZCCHC24 ZCRB1 ZEB2 ZFP36L2 ZNF207 ZNF302 ZNF638 ZNF706 ZNF90 ZNHIT1 ZRANB2
